Paper: PMC5006694
Gene lists read by software from the paper's tables and supplementary files (Rummagene). Names were converted to human gene symbols, whatever the organism studied; row order is not kept.

Column: mmc2.docx-1-Symbol
Caption: Supplementary tables
Genes (21): ADGRG1 CCNE1 DMC1 ESM1 EXO1 FBXO6 GK2 H2AC8 HSPA8 HYAL2 ILF2 LRRC41 MCF2L ORC1 PAQR9 S100A14 S100A16 SELENOW SULF1 TRIP13 ZPLD1

Column: mmc2.docx-2-Gene_Symbol
Caption: Supplementary tables
Genes (326): ABCA1 ABCA6 ABCB5 ABCD2 ABCG1 ABI3BP ACSS1 ADAMDEC1 ADHFE1 ADPRM ADRB2 AGTPBP1 AGTR1 AIM2 AKR1C3 ALDH5A1 ALG13 ANAPC5 ANGPTL1 ANGPTL4 ANKRA2 ANKRD29 ANKRD44 ANTXR2 APBB1IP ARHGAP15 ARHGAP24 ARHGAP30 ARL4C ARLN ARMC8 ARRDC3 ATP8A1 AZI2 BANK1 BBX BCL2 BHLHE41 BLTP1 BOD1L1 BTK BTLA C1GALT1 C7 CALCOCO1 CAMK4 CAPRIN2 CARF CASP8 CBLB CCDC170 CCDC181 CCDC69 CCDC80 CCDC93 CCL19 CCL5 CCNL1 CCT6B CD14 CD163 CD1C CD2 CD226 CD28 CD37 CD38 CD3D CD48 CD52 CD53 CD58 CD86 CD96 CDC42EP3 CELF2 CENATAC CENPV CEP128 CERK CHIC2 CILP CLEC2B CLEC4E CLEC9A CLIP4 CLK4 CNOT6L CNTRL COA5 COLEC12 COQ10A CPA3 CR1 CREBRF CTLA4 CXCL12 CXCR4 CYP1B1 CYP2R1 CYREN CYTH1 CYTH4 DDIT4 DDX18 DEF6 DHRS9 DHX36 DNAJC19 DOCK11 DPP4 EBAG9 ECHDC1 EGLN3 EID3 EIF2AK2 ELAPOR2 ELL ENO2 ENY2 EPM2A EVI2B EZH1 FAM13A FAT4 FBXO11 FCMR FCRL1 FCRL3 FNTA FOXN3 FRMD4A FTH1 FUCA1 GAB1 GAPT GATAD1 GGTA1 GPR183 GRAP2 GZMA GZMK HCLS1 HELQ HESX1 HINT1 HK2 HNRNPDL HNRNPM HSD17B11 HSPBAP1 IGIP IKZF3 IL10RA IL15 IL18R1 IL18RAP IL1R1 IL7R IQGAP2 IRAG2 IRF4 IRF8 IRS2 ITGAL ITK JMY KAT7 KCNA3 KDM3A KLHL3 KLHL6 KLRB1 KLRG1 KMT2A KMT2E KPNA5 LARP6 LAX1 LIFR LPXN LRRFIP1 LY9 LY96 LYPLAL1 LYRM7 MAN1A1 MBNL1 MFAP4 MKLN1 MMRN1 MS4A2 MS4A4A MSL3 MTERF4 N4BP2L1 NCF2 NCK2 NCOA7 NELL2 NGLY1 NMRK1 NOVA1 NPL NR1D2 NSL1 NSMCE2 OLFM1 ORMDL1 OXNAD1 P2RY10 P2RY14 PAG1 PARP15 PCOLCE2 PDE3B PDK1 PDK4 PIK3CG PIK3IP1 PLAG1 PLCL2 PLIN2 PNRC1 PPARG PPP3CC PPWD1 PRKCB PRKCH PTPRC PYHIN1 PZP RAB20 RABGAP1L RALGAPA1 RARRES2 RASA2 RASSF4 RBP7 RBPJ REC8 RGS1 RGS13 RGS18 RHOH RHOU RIPOR2 RNASE1 RNASE6 RNASET2 RNF13 RPGR RPS13 RPS3A RRAGB SCD SCN7A SECISBP2 SELENOP SELL SETDB2 SFRP4 SH2D1A SH3BP5 SIGLEC6 SLAMF6 SLAMF7 SLC18A2 SLC19A3 SLC22A3 SLC25A36 SLC2A5 SLC38A6 SMAP2 SMNDC1 SNRPN SNX13 SNX2 SOCS2 SP100 SP110 SPATA7 SPMIP4 SPP1 SRPX ST3GAL5 STAT4 STK17B TBC1D19 TEC TENT2 TESPA1 TGFBR2 THEM4 THEMIS2 TIPE2 TLR8 TMEM38B TNFAIP8 TNMD TOX TPK1 TRAF3IP3 TRAT1 TRDMT1 TRMO TRMT11 TXNIP ULK2 USP33 USP53 VEGFA VNN2 WASHC3 WIPF1 XRN1 ZC3H6 ZNF141 ZNF224 ZNF30 ZNF354C ZNF449 ZNF540 ZNF718 ZNF880 ZSCAN26

Column: mmc2.docx-6-Gene_Symbol
Caption: Supplementary tables
Genes (386): ABCA8 ABCB1 ABCD2 ABCG2 ABI3BP ABLIM1 ACSL1 ACTG2 ADAM7 ADAMTS1 ADAMTS5 ADGRB3 ADGRL2 ADGRL3 AGMO AGPAT4 AIF1L AJUBA ALDH2 ANGPT1 ANO3 APBA2 APOBEC3C AQP1 AQP3 ARAP2 ARGLU1 ARHGAP10 ARHGAP20 ARHGAP24 ARHGAP26 ARHGAP44 ARHGEF10 ARHGEF3 ARMCX4 ATF3 ATP10D ATP11B ATP1B2 BACE2 BACH2 BANK1 BIVM BMAL2 BMP6 BTN3A2 BTN3A3 C6 CACHD1 CAPN6 CASP10 CASP5 CASQ2 CATSPERT CAV2 CCDC3 CCDC68 CCDC80 CCDC82 CCR6 CD209 CDH6 CDK6 CEP112 CEP85L CFD CFI CFTR CLDN18 CLDN23 CLDND2 CLEC4A CLIP4 CLXN CMTM7 CNN1 CNN3 CNRIP1 COL14A1 CPS1 CPXM1 CPXM2 CRIM1 CRYBA2 CSRNP3 CTNNAL1 CTTNBP2 CXCL13 CXCL2 CYP1B1 CYP26A1 CYYR1 DNASE1L3 DNASE2B DOCK10 DSE DUSP22 DYNC1I1 DYNLT1 DZIP1 EDNRB EFNB2 EGR1 ELMO1 EMCN ENTREP1 EOGT EPAS1 EPB41L4A EPHA4 ERBB4 ETV1 ETV5 EYS F3 FABP3 FAM50B FAS FAT1 FBLN5 FBN2 FBXO40 FERMT2 FEZ1 FGF9 FGL2 FMN2 FMOD FNDC3B FOXP1 FRMD4A FRY G0S2 GABBR1 GABRE GAP43 GAREM1 GHRL GIMAP6 GLT8D2 GNB4 GPD1 GRIA3 GUCY1B1 GULP1 H2AC11 H3C6 HACD1 HEPH HERC3 HLA-DOA HLA-E HLF HMCN1 HOXA4 HOXD9 ID4 IFI27L1 ING3 INPP1 IRAK3 ITGA8 ITM2C JAG1 KALRN KBTBD8 KCNMB1 KLF8 L1TD1 LAMA2 LAMB1 LAMB2 LAMC1 LDB2 LIMA1 LIN7A LMOD1 LPL LRIG3 LRRC34 LRRC8C LRRTM4 LRTM1 LTBP1 MAF MAGEB18 MALT1 MAP1B MAPK10 MATN2 MBNL3 MBOAT1 MCPH1 MDFIC MEOX2 MET MID1 MIMS2 MMD MMRN1 MPZL2 MRAS MSRA MSRB3 MTMR11 MXI1 MYBPC1 MYLK MYOC MYOM1 NAALAD2 NAB1 NCAM1 NDNF NFAT5 NFIB NID1 NLGN1 NLRP9 NMI NOX3 NPPB NPR1 NPSR1 NPY5R NRG1 NRN1 NRP1 NTNG1 OAT OR6K6 OSBPL3 OTULINL PALMD PARM1 PCDH18 PCDH9 PDE1A PDE1C PDE4D PDE7B PDGFD PDLIM4 PDPN PGR PHACTR2 PHLDB1 PHYHD1 PI16 PIK3R1 PIP5K1B PKD2 PLA2G4A PLCL2 PLD1 PLEKHG4B PLEKHH2 PLN PNLDC1 PNRC1 POFUT3 PPM1K PPP1R1C PRELP PREX2 PRICKLE2 PRKCA PRKG1 PROM1 PRR4 PTGDR PTGIS PTGS2 PTPN22 PTPRB PXDC1 PYGO1 RAB27A RAB34 RBFOX2 RBM43 RBMS3 RCAN2 RCBTB2 RELN RERGL RGL1 RGN RIPOR1 RNF217 ROR1 RPS25 RUBCNL S100B SAMD9 SASH1 SAT2 SCG5 SCN2A SCN9A SCPEP1 SDC2 SDS SEL1L3 SFRP1 SLC12A1 SLC16A12 SLC18B1 SLC19A3 SLC22A3 SLC25A37 SLC26A8 SLC40A1 SLC7A14 SLC7A2 SLCO2A1 SLFN12 SMARCA1 SMARCA2 SNAI2 SNRK SOSTDC1 SPARCL1 SPON1 SPRY1 SPRY2 SRPX SRSF12 STARD13 TACC1 TCF7L1 TCF7L2 TES TESC TFPI TGFBR2 TGFBR3 TGM2 THBD THYN1 TLE1 TLE4 TLL1 TLR3 TLX3 TMEFF2 TMEM200A TMEM47 TMPRSS2 TNC TNFAIP3 TNFSF10 TNFSF15 TNS4 TPPP TRHR TRIP10 TRMT9B TRPC1 TRPC4 TSBP1 TSHZ2 TSPAN2 TSPAN6 TUT4 UACA UBE2E2 UCHL3 UCN3 UGP2 UGT2A3 USP44 VAT1L VEGFD VIT VNN2 WASF1 WLS WSCD2 WWC2 WWTR1 ZC4H2 ZDHHC2 ZFP42 ZNF416 ZNF549

Column: mmc2.docx-8-Positive_Correlation_1
Caption: Supplementary tables
Genes (96): ABCC9 ADAM7 ADAMTS5 ADAMTS9 ANKRD49 ANTXR2 ANXA2 ATP10D ATP11B BCAS1 C2CD2 CACHD1 CALD1 CASQ2 CCR6 CDH6 CLDN23 CPXM1 DCBLD2 DLC1 DYNLT1 EFEMP1 EYS F3 GLDN GPR174 GUCY1B1 HACD1 HENMT1 ICAM1 IGFBP7 JAM3 KALRN KMT2A L1TD1 LAMB2 LAMC1 LBH LDHB LHFPL6 LMOD1 MAGEB18 MAML2 MAP1B MCPH1 MEOX2 MMD MTMR9 MXI1 MYLK MYOC NAALAD2 NDNF NES NFIB NMT2 NPPB NPR1 NRP1 OR10G9 OR5P3 PARM1 PCDH18 PDE3A PDE7B PDGFD PDLIM4 PELI2 PLD1 PLN PNLDC1 PNMA5 POFUT3 PRKCA PYCARD RCAN2 RGN SELP SEMA6D SGPP1 SLC40A1 SOCS2 SOSTDC1 STARD13 SYT4 TACC1 TIMP1 TLR3 TLX3 TMED3 TMEM129 TMOD2 TNC TPM2 TRPC1 ZNF385D
